Paper: PMC6815046 (part 2 of 3)
Source: Rummagene, which extracts columns of genes from supplementary tables. Genes are given as human symbols even where the study used another organism, and not in the table's order.

Column: 13073_2019_678_MOESM3_ESM.xlsx-KDM6A-Unnamed_0; 13073_2019_678_MOESM2_ESM.xlsx-KDM6A-Unnamed_0; 13073_2019_678_MOESM4_ESM.xlsx-KDM6A-Unnamed_0
Genes (72): GTF2A1 CCNT1 SF3B1 TNPO1 TRAF6 TRIM28 CREB1 CSNK2A2 RB1 CREBBP ATF2 DCAF1 SMAD4 DCP2 UBC BRPF1 WDR48 NCOR1 MYD88 PELI2 PHF21A ACVR1B YY1 PIAS4 XPO5 SIRT1 HDAC2 SMAD2 DYRK1A GABPA KHDRBS1 SKIL CSNK2A1 DDX17 DCP1A UBE2I AFF4 PML TAF1 CASP2 HNRNPK SIN3A MLLT3 SPOP SUPT20H CUL3 PIAS1 ABL1 MYC SRC MAPK14 ZBTB2 NCOA2 MDM2 RELA HMGA1 EP300 TRIM24 ZNF451 GSK3B TRIM33 KDM6A SP1 NUP153 NCOA3 KAT6A CCNT2 SP3 ZNF148 RBBP4 ING1 SUFU

Column: 13073_2019_678_MOESM3_ESM.xlsx-KMT2A-Unnamed_0; 13073_2019_678_MOESM2_ESM.xlsx-KMT2A-Unnamed_0; 13073_2019_678_MOESM4_ESM.xlsx-KMT2A-Unnamed_0
Genes (65): KAT6A MYC RARA KANSL1 DDX17 BAZ1B KMT2A MECP2 MAML1 RBBP5 MED12 TADA2A USF1 REL PHF21A SP1 ZNF8 CBFA2T2 EP400 RBM14 ABL1 NCOA6 TAF4 NCOR1 MDM2 SETD1B CREBBP HDAC2 KPNA2 RB1 JMY RERE MAML3 SIRT1 CTNNB1 ATXN7 KMT2D SMAD2 HCFC1 SIN3A NCOA2 BAZ2A TCF3 TRRAP NCOA3 DOT1L KMT2C SERTAD2 GSE1 TAF1 H3-3B UBR5 ARNT PRRC2A USP22 SOX9 CASP2 PAXIP1 WDR5 BPTF KDM6A SPEN PHF8 EP300 NSD1

Column: 13073_2019_678_MOESM3_ESM.xlsx-KMT2C-Unnamed_0; 13073_2019_678_MOESM2_ESM.xlsx-KMT2C-Unnamed_0; 13073_2019_678_MOESM4_ESM.xlsx-KMT2C-Unnamed_0
Genes (65): TADA2A KMT2C ABL1 MLLT1 MDM2 TRAF6 IKBKB BOD1L1 MAP3K3 AFDN UBC PRRC2A PTPRD SETD1B TRRAP MEN1 AKT1 ANKRD11 RERE PPFIA1 RBBP5 SP1 ATXN7 ERC1 BPTF GSK3B SKI ZNF8 OGT EP300 KAT6A SMG1 USF1 RBBP4 NCOA6 NCOR1 NCOA3 SMAD2 DOT1L TSC1 JMY KMT2A AFF4 CHD8 NCOA2 SRC TAF1 RELA SIN3A KANSL1 RARA KDM6A WDR5 BMI1 TAF4 CREBBP SPEN CBFA2T2 TTI1 NFIX NSD1 HDAC4 HCFC1 PHC3 KMT2D

Column: 13073_2019_678_MOESM3_ESM.xlsx-KMT5B-Unnamed_0; 13073_2019_678_MOESM2_ESM.xlsx-KMT5B-Unnamed_0; 13073_2019_678_MOESM4_ESM.xlsx-KMT5B-Unnamed_0
Genes (76): DGCR8 PPP1R8 HNRNPK SMAD4 SETDB1 YTHDF2 ING2 MYC RELA CBX5 TOP2B SUFU GRB2 SIN3A RBFOX2 GTF2I PAK2 SIRT1 SIAH1 ELOA SMURF1 NCOA2 MAPK8 RPS6KB1 VHL NCBP2 EP300 TERF2 HP1BP3 HDAC2 WDR48 FYN SUMO2 UBC NCBP3 KHDRBS1 SNW1 DROSHA CRK MLLT3 UBE2I SF3A2 AFF4 MYCN SMURF2 SUMO1 TAF1 MDM2 AKT1 SNIP1 ADNP SMAD2 CCNT1 HNRNPH1 NCOR1 SRC ARID4B DHX9 EIF4B YY1 TRAF6 NCBP1 MAP4K5 UBTF CSNK2A1 KMT5B TTC17 EHMT1 NCOA3 DDX5 U2SURP GMEB1 XRCC5 SFPQ TRIM28 WDR20

Column: 13073_2019_678_MOESM3_ESM.xlsx-LEO1-Unnamed_0; 13073_2019_678_MOESM2_ESM.xlsx-LEO1-Unnamed_0; 13073_2019_678_MOESM4_ESM.xlsx-LEO1-Unnamed_0
Genes (79): RBM10 SIN3A NCBP3 IK SF3A2 PRPF6 SMURF2 LEO1 CUL1 SF3B1 CSNK2A1 FUS U2AF2 XPA U2SURP EIF3A SCAF8 SNW1 SREK1 NCOR1 SF3B4 AXIN1 HNRNPK SUMO1 SNIP1 HNRNPH1 TOP2B TERF2 EP300 SAFB PSPC1 PPP1R8 CRMP1 SIRT1 DDX42 ZNF830 XRCC5 HNRNPU UTP14A YTHDF2 RBM8A SART1 HDAC2 TRA2B HNRNPD HP1BP3 ING2 HNRNPUL1 LRIF1 SET UBC WDR48 CDC5L RNPS1 GMEB1 HNRNPA2B1 YTHDC1 SMAD2 SF3A3 MFAP1 SUMO2 UBE2I SRPK1 SFPQ SF3A1 RAE1 RBM4 SF3B2 CSNK2A2 MYC XAB2 DHX9 KHDRBS1 MLLT3 EFTUD2 U2AF1 PRPF3 YBX1 SRSF4

Column: 13073_2019_678_MOESM3_ESM.xlsx-LGI1-Unnamed_0; 13073_2019_678_MOESM2_ESM.xlsx-LGI1-Unnamed_0; 13073_2019_678_MOESM4_ESM.xlsx-LGI1-Unnamed_0
Genes (41): CAMK2A PTK2B DLG4 CPEB1 PRKCG PITPNM2 ITPKA CDK5R2 CAMK1 CEBPB MAP2K1 NRGN GRIN1 PITPNM3 LGI1 CAMK2B GDA HABP4 MAPK3 PACSIN1 BIN1 SNAP25 CHN1 DLGAP3 SYP VAMP7 KCNJ4 CALM1 CDK5 DMTN DNM1 STXBP1 GABRA4 VAMP2 SNCA GRIN2A PRKCD STX1A PRKCB SYN1 SNCB

Column: 13073_2019_678_MOESM3_ESM.xlsx-MBOAT7-Unnamed_0; 13073_2019_678_MOESM2_ESM.xlsx-MBOAT7-Unnamed_0; 13073_2019_678_MOESM4_ESM.xlsx-MBOAT7-Unnamed_0
Genes (47): PTK2B CAMK2A KCNJ4 DUSP7 PPARD SNPH PRKACA MAPK3 MAPK8IP2 PRKCG PRKCB SMAD3 GRIN1 YWHAH MAPK8IP1 DLGAP3 MAPK8IP3 SYN2 SNCA MBOAT7 NOS1AP MAPK1 TFE3 PACSIN1 DMTN APP PRKCD SYN1 GSK3A CTSD DLG4 GRK2 GRIN2A MAP2K1 ITPKA SHANK1 CDK5R2 STX1A CDK5 DUSP3 JPH3 CAMK2G DNM1 CEBPB PEBP1 TMEM8B STXBP1

Column: 13073_2019_678_MOESM3_ESM.xlsx-MECP2-Unnamed_0; 13073_2019_678_MOESM2_ESM.xlsx-MECP2-Unnamed_0; 13073_2019_678_MOESM4_ESM.xlsx-MECP2-Unnamed_0
Genes (80): EP300 KAT6A TCF3 DCP1A SMARCC2 SIRT1 FOXO3 AGO2 MAML1 CARM1 MDM2 CSNK2A1 MYC MXD1 SRF AKT1 MAPK14 CBFA2T2 PRRC2A PHF21A HDAC2 RARA SMAD2 CTNNB1 SERTAD2 GSK3B TAF1 ING2 ARID3A CCNT1 KMT2A DCP2 ING1 HCFC1 NCOR1 XIAP RELA UBTF MAML3 BAZ1B SF3A2 SMAD4 USP22 UBC PML ELAVL1 TRRAP PIAS1 SP1 BAZ2A ATXN7 ZC3H18 SKIL MECP2 SIN3A CREBZF WDR5 TAF4 RB1 CREBBP DDX17 SMURF1 MLLT1 AFF4 YY1 ARNT CREB1 NCOA3 NCOA2 CSNK2A2 SKI RBM14 CTBP1 ABL1 SF3A1 RBFOX2 SPEN BRD4 NSD1 RERE

Column: 13073_2019_678_MOESM3_ESM.xlsx-MED13-Unnamed_0; 13073_2019_678_MOESM2_ESM.xlsx-MED13-Unnamed_0; 13073_2019_678_MOESM4_ESM.xlsx-MED13-Unnamed_0
Genes (80): KHDRBS1 ZNF148 SIAH1 MAPK14 CTNNB1 UBE2D1 NCBP1 NCOR1 SP3 CREBBP SIN3A SKIL CRK TRIM24 GSK3B PIAS1 AGO2 MAPK8 USP7 SRC PIK3CA DDX6 NCOA3 GABPA NUP153 DCP1A CREB1 HDAC2 RLIM CSNK2A2 XPO5 SIRT1 RPS6KB1 MYC KDM5A TRAF2 JMY ARL5B CSNK2A1 RCOR1 FRS2 UBC SMAD4 DCP2 YWHAG CCNT1 MLLT3 GTF3C4 LATS1 BMPR2 TRIM33 XIAP SUFU SMAD2 KAT6A TAF1 TRAF6 USP9X DYRK1A BMPR1A TBP RELA ATF2 RB1 PAK2 GTF2A1 TRIM28 KLHDC10 MED13 MDM2 ABL1 RARA YY1 NCOA2 AFF4 EP300 DDX17 UBE3A USP37 KMT2A

Column: 13073_2019_678_MOESM3_ESM.xlsx-MED13L-Unnamed_0; 13073_2019_678_MOESM2_ESM.xlsx-MED13L-Unnamed_0; 13073_2019_678_MOESM4_ESM.xlsx-MED13L-Unnamed_0
Genes (62): GAREM1 SUFU AKT1 ABL1 ACVR1B CSK SIRT1 KDM6A NEDD9 ITSN1 DICER1 MDM2 NCOA2 TRAF6 DAB1 PAK2 JMY FOXG1 YWHAG SIAH1 UBC KMT2A WDR5 SRC MAP3K3 SETD1B RBBP5 EPHB1 EP300 DYRK2 CHD8 SOCS6 AGO2 CCNT1 SMAD4 NCOA3 RAP2A MLLT3 AGO4 CTNNB1 PDE4D NCOA6 DCX CEP170 INSR ERC1 GRB2 CRK KMT2C BCL11A ESR2 AFDN EPHB2 PPFIA1 MED13L USP9X NCOR1 TNIK AFF4 SHB EFNA5 SMAD2

Column: 13073_2019_678_MOESM3_ESM.xlsx-MET-Unnamed_0; 13073_2019_678_MOESM2_ESM.xlsx-MET-Unnamed_0; 13073_2019_678_MOESM4_ESM.xlsx-MET-Unnamed_0
Genes (40): SNAP25 SHANK1 MAP1A CHRM3 STX1A PPARGC1A GRIN2A GABRG2 KCNMA1 KCNQ5 STXBP5 MET CALM1 NR3C1 MAP2K1 CAMK2A CEBPB RGS4 CAMK2G KCNB1 SYT1 GABRB2 THRB AR HOMER1 PLCB1 ESR1 RPS6KA3 HTR2A SMAD3 DUSP7 SNCA KCNV1 PRKCB SV2B KCNH1 DLG4 MAPK1 VAMP7 STXBP1

Column: 13073_2019_678_MOESM3_ESM.xlsx-MYT1L-Unnamed_0; 13073_2019_678_MOESM2_ESM.xlsx-MYT1L-Unnamed_0; 13073_2019_678_MOESM4_ESM.xlsx-MYT1L-Unnamed_0
Genes (61): DLG3 SHANK2 BCR YWHAZ PPFIA2 MYC GNAO1 SMURF1 GRIN2B NCOA2 TSC1 CTNND2 UBQLN4 CSNK2A1 ABI2 L1CAM ABL1 ACVR1B FYN MAPT HDAC4 MYT1L AP2B1 ADGRL1 TAB3 TRAF6 RALGPS1 PPFIA1 ARHGAP35 SRC GRB2 YWHAB MARK1 SLC8A3 GSK3B YWHAG RAI2 LRRC7 MAP2 SMARCA2 ARHGEF7 DPYSL2 PIK3CD EFNA5 PTPRD PACS1 ERC1 GNAI1 UBC ADRA2A CRK GSK3A PIK3R2 SPTAN1 WASF1 YWHAQ MAP3K3 MAPK8 ARRB1 MEF2C MARK4

Column: 13073_2019_678_MOESM3_ESM.xlsx-NAA15-Unnamed_0; 13073_2019_678_MOESM2_ESM.xlsx-NAA15-Unnamed_0; 13073_2019_678_MOESM4_ESM.xlsx-NAA15-Unnamed_0
Genes (73): SUZ12 SRSF1 SET MDM2 RBBP4 CDC5L HSPA4 SUPT16H NAA15 HNRNPH1 HNRNPR MATR3 RB1 SYNCRIP SRPK1 DHX9 HNRNPK UBC SF3A2 HNRNPA2B1 CUL3 SNW1 UBA2 PRP4K EP300 HDAC2 DDX5 SMAD4 CUL1 DAXX RBMX SUMO1 CREB1 SIRT1 TOP2B WDR48 PTBP2 SFPQ KHDRBS1 GABPA HNRNPD DDX21 NPM1 SSRP1 SMAD2 HNRNPU STAG1 SUMO2 PIAS1 YBX1 XRCC5 CSNK2A1 NCBP1 UBE2I UBE3A SMARCA5 TOP1 RAD21 SRSF4 SP1 TTI1 SMC3 SP3 EED PCNA PDS5A SF3B1 PAPOLA SRSF3 SERBP1 CAND1 ELAVL1 YY1

Column: 13073_2019_678_MOESM3_ESM.xlsx-NCKAP1-Unnamed_0; 13073_2019_678_MOESM2_ESM.xlsx-NCKAP1-Unnamed_0; 13073_2019_678_MOESM4_ESM.xlsx-NCKAP1-Unnamed_0
Genes (53): UBQLN1 UCHL5 PPP3R1 CLTC CHM CHMP3 PRKACB PJA2 PPP1R2 PPP6C CLINT1 PSMD1 NCKAP1 PPM1A HSPA9 OCRL PSMD4 HSP90AB1 YWHAG CALM1 COPS8 PTEN CDK14 YWHAB CDC37L1 RAB5A CSNK2A1 CDC40 PSMD7 BRAF USP14 CUL1 CDC27 RABGEF1 STAM DCUN1D1 ARMCX3 PSMD12 UBLCP1 PSMD2 FBXW11 NDFIP1 PRKAR1A COPS2 GTF2H1 PSMD6 AKAP10 SMAD2 RAB7A UBC DNM1L PSMC2 RAB6A

Column: 13073_2019_678_MOESM3_ESM.xlsx-NECAP1-Unnamed_0; 13073_2019_678_MOESM2_ESM.xlsx-NECAP1-Unnamed_0; 13073_2019_678_MOESM4_ESM.xlsx-NECAP1-Unnamed_0
Genes (50): YWHAQ STAM CLTC YWHAB GDI1 PPP1R2 RAB6A GRB2 UBC BRAF HSP90AB1 GSK3A GOT2 RTN1 HSPA8 RAB1A PPP2CA AP2A2 PPME1 YWHAG OCRL PRKCE BCL2L1 ABI1 MAPT CSNK2A1 PTEN PRKAR1A IRS2 CLINT1 PPP3CB NDFIP1 PPP5C UBE3C CALM1 PAFAH1B1 KCNK9 NECAP1 AP2B1 RABGEF1 YWHAZ DLG3 ARRB1 RNF41 SLC8A3 PJA2 PPP2R1A GABRB3 ARHGEF7 NCKAP1

Column: 13073_2019_678_MOESM3_ESM.xlsx-NEDD4L-Unnamed_0; 13073_2019_678_MOESM2_ESM.xlsx-NEDD4L-Unnamed_0; 13073_2019_678_MOESM4_ESM.xlsx-NEDD4L-Unnamed_0
Genes (77): DYRK1A GSK3B ZBTB33 TOP2B TRIM33 ARID2 KPNB1 HNRNPU DAXX CKAP5 SRC PHF21A UBC DCAF1 TRRAP HDAC2 CTNND1 UBE2I SREK1 YY1 TRIM24 AKT1 TOPBP1 KDM5A RARA CREB1 SUMO2 PBRM1 SMARCD1 UBE2R2 SMARCC1 CSNK2A1 MYC MDM2 RB1 TRIM28 DCAF7 SMAD2 CTNNB1 SP1 SIN3A PYGO1 NEDD9 PAK2 HP1BP3 RYBP EP300 SP3 ABL1 NEDD4L PIAS1 RCOR1 UBR5 PML SNW1 RBBP4 ING1 GTF2I SMAD4 SFPQ CTCF FER KDM1A BAZ1B CSNK2A2 SKIL KHDRBS1 NCOA3 SIRT1 SP4 DDB1 THRAP3 SMARCB1 NCOR1 NUP153 CASP2 SMARCC2

Column: 13073_2019_678_MOESM3_ESM.xlsx-NLGN3-Unnamed_0; 13073_2019_678_MOESM2_ESM.xlsx-NLGN3-Unnamed_0; 13073_2019_678_MOESM4_ESM.xlsx-NLGN3-Unnamed_0
Genes (54): NRXN1 SRF APBA2 NLGN3 ACTB NLGN2 CFL1 PAK2 AP1M1 ARHGAP1 AKT1 ATN1 PIK3R2 SRC RELA GRB2 PIK3CD EIF4G1 BCR UBAP2L TIMP2 ARHGEF7 MEN1 HDAC4 MEGF8 AP2B1 LDOC1 PRRC2A UBC WWP2 DAG1 PTPRA CARM1 CSK WDR1 CTNND2 XPO6 GSK3A MARK4 TNPO2 EP300 FYN PPP2R1A FHL3 ABL1 SDC3 RERE TUBB EPHB2 CRK SLC7A5 MMP2 YWHAG MAPT

Column: 13073_2019_678_MOESM3_ESM.xlsx-NRXN1-Unnamed_0; 13073_2019_678_MOESM2_ESM.xlsx-NRXN1-Unnamed_0; 13073_2019_678_MOESM4_ESM.xlsx-NRXN1-Unnamed_0
Genes (58): ABI2 STAM TAB3 LARP1 MEF2C NRXN1 SLC8A1 YWHAG YWHAZ L1CAM PAK3 ARHGAP35 SLC8A3 ERC2 SIRT1 GSK3B MAP2 RABGEF1 PIK3R2 CSNK2A1 ANK2 ZMYND11 NLGN3 DNM3 IRS2 BRAF GRB2 SYNGAP1 TSC1 GNAQ ARRB1 PAFAH1B1 WDR44 YWHAB DYNC1H1 ABL1 MAPT DLGAP4 SRC PTPRD SOCS7 PPFIA2 TRAF6 AP2B1 UBC DLG3 YWHAQ PPFIA1 HDAC4 SORBS2 NCOR1 GRIN2B ADGRL1 MARK4 ARHGEF7 SHANK2 PIK3CA RALGPS1

Column: 13073_2019_678_MOESM3_ESM.xlsx-PCDH19-Unnamed_0; 13073_2019_678_MOESM2_ESM.xlsx-PCDH19-Unnamed_0; 13073_2019_678_MOESM4_ESM.xlsx-PCDH19-Unnamed_0
Genes (62): PCDH19 GRIN2B SORBS2 SYNGAP1 MEF2C CASK NRXN1 PIK3R2 PIK3CA KIF1B PAFAH1B1 MARK4 YWHAG ERC2 DLGAP4 TUBB CTNND2 SRC ABI2 CSNK2A1 LRRC7 ACTB PIK3CD YWHAZ AKT1 TSC1 YWHAB NLGN3 WASF1 DYRK1A ARHGAP35 BCR DPYSL2 SLC8A3 ANK2 GNAQ MARK1 GRB2 ABL1 NLGN2 PTPRD PPFIA2 HDAC4 PAK3 L1CAM IRS2 RALGPS1 ARHGEF7 ADGRL1 GSK3B MAPT MAP2 LARP1 SYT13 PACS1 MTSS1 CDC42 EXOC4 UBC DLG3 YWHAQ SHANK2

Column: 13073_2019_678_MOESM3_ESM.xlsx-PHF3-Unnamed_0; 13073_2019_678_MOESM2_ESM.xlsx-PHF3-Unnamed_0; 13073_2019_678_MOESM4_ESM.xlsx-PHF3-Unnamed_0
Genes (73): CTCF RB1 SRSF1 SCAF8 SUZ12 WDR48 MDM2 CBX5 MXI1 KPNB1 RAD21 SIRT1 SMARCB1 XIAP BAZ1B TAF1 CHD1 HDAC1 RSF1 GTF2I SMC3 BAZ2A HDAC2 ING1 NEDD4L U2AF2 CSNK2A1 SREK1 UBTF ARID4B USP3 SMARCA5 SNW1 ING2 EP300 SMAD2 SMC1A PDS5A HNRNPU NFKB1 UHRF2 TOP2B MECP2 THRAP3 CDC5L SAFB HNRNPH1 EIF3F SP1 SMARCC1 DDX17 SIN3A SMAD4 EIF3A CKAP5 SFPQ NCOR1 HNRNPK STAG1 NIPBL KAT6A CSNK2A2 PRP4K KDM5A TAF4 TOPBP1 YY1 SMARCD1 RBBP4 SRSF11 UBR5 SP3 PHF3

Column: 13073_2019_678_MOESM3_ESM.xlsx-POGZ-Unnamed_0; 13073_2019_678_MOESM2_ESM.xlsx-POGZ-Unnamed_0; 13073_2019_678_MOESM4_ESM.xlsx-POGZ-Unnamed_0
Genes (69): NCOR1 SUFU TAF1 NCOA6 NCOA3 SIRT1 KMT2C HDAC2 CASP2 MYC GMEB1 SMAD4 OGT TRAF6 RBBP5 UBR5 PLCG1 ING1 CTNNB1 NCOA2 CHD8 RBM14 RERE KAT6A KANSL1 WDR5 MAP3K3 SPEN KMT2D CBFA2T2 SETD1B EP300 UBTF SP1 KDM6A UBC MAML1 USP22 PHF21A BRPF1 SRC GSK3B GTF2IRD1 MDM2 TRRAP ABL1 RARA MEN1 TAF4 CREBZF SIN3A NSD1 KAT8 SMAD2 SREBF2 EHMT1 POGZ CARM1 DDX17 HCFC1 AKT1 ZNF8 CSNK2A1 RFX1 KMT2A RELA CREBBP ATXN7 PAXIP1

Column: 13073_2019_678_MOESM3_ESM.xlsx-PRRT2-Unnamed_0; 13073_2019_678_MOESM2_ESM.xlsx-PRRT2-Unnamed_0; 13073_2019_678_MOESM4_ESM.xlsx-PRRT2-Unnamed_0
Genes (40): APP NUMBL KCNJ11 APBB1 ELK1 MAPK8IP2 UBC TUBB4A MAPK8IP1 MAP2K7 KLC2 COA8 HID1 MAP2K3 GSK3A ARRB1 DNAJC5 ATXN1 APBA2 STXBP1 BRSK2 GRK2 CACNG2 CLSTN1 MAP3K12 AP2M1 PPP6R2 DVL1 YWHAG MAPK8IP3 BEGAIN DLG4 PRKACA PRRT2 TAOK2 CRTC1 HTT AP2A2 APLP2 SMAD7

Column: 13073_2019_678_MOESM3_ESM.xlsx-PTEN-Unnamed_0; 13073_2019_678_MOESM2_ESM.xlsx-PTEN-Unnamed_0; 13073_2019_678_MOESM4_ESM.xlsx-PTEN-Unnamed_0
Genes (68): GRB2 ZMYND11 RPS6KB1 SIRT1 VPS37A USP33 SMAD2 CAND1 KRAS ZNF148 XIAP RAB14 VHL MAPK8 YWHAZ COPS3 CUL4B UBE2D1 RB1 BRAF SHOC2 CDKN1B CUL4A ZHX1 PIK3CA POLR2M WDR44 CUL3 MDM2 BMPR2 TOMM70 NRAS UBC CSNK2A1 RBBP5 CDC27 AKT1 SKIL SMAD4 CUL5 PTEN MAP3K2 YY1 DCAF17 COPS2 DCUN1D1 CUL2 EP300 UBE2D3 TRAF6 FEM1B YWHAE ZYG11B KLHDC10 TSG101 YWHAQ CREB1 MAPK14 CUL1 OCRL UBE3A HSPA4 UCHL5 GTF2A1 FAF1 CEBPG ATF2 NCOA3

Column: 13073_2019_678_MOESM3_ESM.xlsx-RANBP17-Unnamed_0; 13073_2019_678_MOESM2_ESM.xlsx-RANBP17-Unnamed_0; 13073_2019_678_MOESM4_ESM.xlsx-RANBP17-Unnamed_0
Genes (53): CLK2 TRA2B UBR5 SRSF11 SF3A2 SRSF2 CCDC85B RNPS1 FNBP4 RBBP6 RBM25 RBM10 PNN U2AF2 RBM5 KHDC4 CLK3 PRPF3 DDX39B DHX15 ZNF382 CCNL1 DVL2 CPAP SF3B1 KHDRBS1 SREK1 DDX17 TOPBP1 RANBP17 CCAR1 DDX42 SNRNP70 SRRM2 SMAD2 RBM39 MDM2 SRSF4 RBM17 TRIM28 SF3B2 CIRBP FYN OFD1 SNRPD3 TRRAP U2SURP SMURF2 SRSF6 ZFC3H1 AXIN1 RAD9A YWHAG

Column: 13073_2019_678_MOESM3_ESM.xlsx-RIMS1-Unnamed_0; 13073_2019_678_MOESM2_ESM.xlsx-RIMS1-Unnamed_0; 13073_2019_678_MOESM4_ESM.xlsx-RIMS1-Unnamed_0
Genes (36): BEGAIN DLGAP3 GRK2 PRKCB TRIM9 PITPNM3 DLGAP1 CACNG2 SHANK3 SHANK1 STXBP1 PRKACA PRRT2 SYP GRIA4 KCNA2 SNAP25 KCNA1 CNKSR2 RASGRF1 KCNMA1 VAPB PTK2B RIMS1 STX1A SNCA CPLX2 GRIN2A DLG4 GABRB2 DMTN PRKCG VAMP2 SPTB MAP1A STX1B

Column: 13073_2019_678_MOESM3_ESM.xlsx-SCN1A-Unnamed_0; 13073_2019_678_MOESM2_ESM.xlsx-SCN1A-Unnamed_0; 13073_2019_678_MOESM4_ESM.xlsx-SCN1A-Unnamed_0
Genes (36): RCAN2 NR3C1 PRKCB MAP1A CDK14 KCNB1 ETS2 PPP3CA KCNA1 SV2B YWHAH PTK2B GRIN2A VAMP1 AR NEFM SNAP25 CAMK2A SCN1A GABRB2 KCNA2 GABRG2 STXBP1 PTPN11 SIRPA STX1A HTR2A PPARGC1A NEFH DNM1 GRIN1 THRB DLG4 RPS6KA3 SYT1 MAPK1

Column: 13073_2019_678_MOESM3_ESM.xlsx-SCN1B-Unnamed_0; 13073_2019_678_MOESM2_ESM.xlsx-SCN1B-Unnamed_0; 13073_2019_678_MOESM4_ESM.xlsx-SCN1B-Unnamed_0
Genes (26): PRKACA SH3GL2 SYN1 SYP ATP1A1 CAMK2G SNAP25 STXBP1 STX1A SNPH PACSIN1 SCN1B STX1B MAPK3 NAPA DMTN NEFH ASB13 RASGRF1 CPLX1 SYN2 VAMP1 KCNB1 DNM1 RET VAMP2

Column: 13073_2019_678_MOESM3_ESM.xlsx-SCN2A-Unnamed_0; 13073_2019_678_MOESM2_ESM.xlsx-SCN2A-Unnamed_0; 13073_2019_678_MOESM4_ESM.xlsx-SCN2A-Unnamed_0
Genes (42): GABRB2 CDK14 SNAP25 TRIM9 DLG2 HOMER1 DLG3 YWHAH GRIN2A KCNV1 DLG4 HTT MAP1A CHM GDA CAMKK2 KCNA2 CACNB4 STX1A SHANK2 RAB3A ZDHHC17 KCNB1 ARHGEF7 PRKCB STXBP1 HTR2A SYT1 YWHAB RIMS1 CALM1 DLGAP1 CNKSR2 SHANK1 KCNA1 CACNG2 STXBP5 PPP3R1 RPS6KA3 SNCA MAPK1 SCN2A

Column: 13073_2019_678_MOESM3_ESM.xlsx-SCN8A-Unnamed_0; 13073_2019_678_MOESM2_ESM.xlsx-SCN8A-Unnamed_0; 13073_2019_678_MOESM4_ESM.xlsx-SCN8A-Unnamed_0
Genes (41): SYT1 PPARGC1A MAP1A CALM1 NR3C1 RGS4 SV2B GABRB2 KCNMA1 DNM1 KCNB1 DLG3 RPS6KA3 SNCA CACNB4 STXBP1 THRB SMAD3 KCNA1 STXBP5 ZDHHC17 CNKSR2 SCN8A KCNA2 GRIN2A AR PTK2B HTR2A YWHAH GABRG2 DLG4 SNAP25 CHRM3 NCOR2 HTT MAPK1 KCNH1 PRKCB KCNQ5 PLCB1 STX1A

Column: 13073_2019_678_MOESM3_ESM.xlsx-SCN9A-Unnamed_0; 13073_2019_678_MOESM2_ESM.xlsx-SCN9A-Unnamed_0; 13073_2019_678_MOESM4_ESM.xlsx-SCN9A-Unnamed_0
Genes (35): TUBB2A FYN STAU1 EPS8L1 SIAH1 CRMP1 INA SOS1 GNAQ GRB2 TUBA1A CTNNB1 SDC3 RALGPS1 SYT4 CRK MYO16 MARK4 DPYSL5 ARHGAP33 KHDRBS2 CDH11 SCN9A MAPT WDR44 NRXN1 TUBB S1PR2 GRIN2D CDC42 GRM7 PIK3R2 CASK DPYSL2 SOCS7

Column: 13073_2019_678_MOESM3_ESM.xlsx-SETD5-Unnamed_0; 13073_2019_678_MOESM2_ESM.xlsx-SETD5-Unnamed_0; 13073_2019_678_MOESM4_ESM.xlsx-SETD5-Unnamed_0
Genes (62): USP7 BPTF MEN1 CNOT3 ARNT SPEN DOT1L DDX17 DNMT1 TADA2A RBBP6 TAF4 KAT6A WDR5 NCOA2 CREBBP MLLT1 RBBP5 EP300 UBTF OGT SETD5 TRRAP KAT5 CBFA2T2 USP22 RELA KANSL1 NCOR1 PHF8 MAML1 CHD8 RARA ATXN7 RBBP4 NFKB1 KMT2A AKAP8 ABL1 SIN3A CARM1 IKBKB MAML3 MECP2 RERE NCOA3 KMT2D NSD1 HCFC1 E2F1 TAF1 RB1 MDM2 CPAP BRD2 BAZ2A TRAF2 BAZ1B SMARCC2 SP1 SETD1A PAXIP1

Column: 13073_2019_678_MOESM3_ESM.xlsx-SHANK2-Unnamed_0; 13073_2019_678_MOESM2_ESM.xlsx-SHANK2-Unnamed_0; 13073_2019_678_MOESM4_ESM.xlsx-SHANK2-Unnamed_0
Genes (40): GNB1 CACNA1C DLG3 YWHAG ANK2 CACNA1B YWHAB CALM1 PPFIA2 HTT GIT1 SORBS2 IRS2 DLG4 COA8 SYNGAP1 SPTBN1 ARHGEF7 ARRB1 CNKSR2 ERC2 AP2A2 NRXN1 GNAO1 KIAA1549L DLGAP4 NCOR1 GRK2 HDAC4 UBC NLGN2 LARP1 ADGRL1 NF2 TSC1 NUMBL KIF5C ATXN1 SHANK2 DLG2

Column: 13073_2019_678_MOESM3_ESM.xlsx-SHANK3-Unnamed_0; 13073_2019_678_MOESM2_ESM.xlsx-SHANK3-Unnamed_0; 13073_2019_678_MOESM4_ESM.xlsx-SHANK3-Unnamed_0
Genes (39): SMAD3 JPH3 SYN1 PACSIN1 DNM1 MAP2K1 PEBP1 CEBPB SNPH DLG4 GRIN2A PPARD SLC6A1 CPLX2 KCNJ4 GRIN1 HABP4 DLGAP3 DLG2 SHANK1 MAP1A NCOR2 SHANK3 TFE3 PITPNM3 PTK2B CAMK2A SNAP25 STX1A PRKCB STXBP1 GRK2 MAPK3 BEGAIN RPS6KA4 KCNMA1 PRKCD PRKCG ZBTB7A

Column: 13073_2019_678_MOESM3_ESM.xlsx-SLC25A22-Unnamed_0; 13073_2019_678_MOESM2_ESM.xlsx-SLC25A22-Unnamed_0; 13073_2019_678_MOESM4_ESM.xlsx-SLC25A22-Unnamed_0
Genes (42): PRKCD PACSIN1 GRK2 RASGRF1 SYP TMEM8B MAPK8IP3 PPARD CASP9 VAMP2 BEGAIN MAPK8IP2 DMTN DLG4 YWHAH SLC25A22 SHANK1 STX1A MAP2K1 CDK5 DUSP3 SNAP25 SYN1 KCNJ4 PTK2B STXBP1 RPH3A MAPK3 SNCA PITPNM3 SYN2 PEBP1 PRKCB PRKCG GRIN1 MAPK8IP1 SNPH DNM1 RAB3A PRKACA PITPNM2 MAPK1

Column: 13073_2019_678_MOESM3_ESM.xlsx-SLC6A1-Unnamed_0; 13073_2019_678_MOESM2_ESM.xlsx-SLC6A1-Unnamed_0; 13073_2019_678_MOESM4_ESM.xlsx-SLC6A1-Unnamed_0
Genes (36): SNAP25 CEBPB SLC6A1 SYN2 KCNJ4 SYN1 MAPK8IP3 MAPK3 CAMK2G PTPRE CPEB1 SMAD3 PPARD KCNB1 ACTN4 PACSIN1 TFE3 DNM1 GRIN2A PRKCD SHANK1 MAPK1 MAP2K1 MAP3K5 PTPN6 PITPNM3 CAMK2A ITPKA GRIN1 SIRPA PTK2B ZBTB7A CAMK2B TRIM9 DLG4 NCOR2

Column: 13073_2019_678_MOESM3_ESM.xlsx-SMARCC2-Unnamed_0; 13073_2019_678_MOESM2_ESM.xlsx-SMARCC2-Unnamed_0; 13073_2019_678_MOESM4_ESM.xlsx-SMARCC2-Unnamed_0
Genes (75): MECP2 TRRAP SPEN MYC ACVR1B RASA1 YY1 CSNK2A2 SREBF2 KAT5 EP300 MDM2 UBC SMAD2 USP7 WWP2 EPS15L1 DGCR8 ARHGAP35 UBQLN4 ABL1 USP19 RBFOX2 SMARCC2 HDAC2 HCFC1 CCAR2 KAT6A CBFA2T2 BAG6 SRC UBTF SMURF1 SRF RERE AKAP8 SP1 ING1 SAFB NCOR1 U2AF2 CREBBP RBM10 HNRNPK SF3B4 UBAP2L RNPS1 DDX42 EFTUD2 SIRT1 DDX17 KDM5C SF3A1 CPSF6 CDK11A CTBP1 DROSHA CNOT3 RAB11B CSNK2A1 RELA TAF1 PRRC2A CARM1 NCOA3 SF1 USP22 CNOT4 ZC3H18 STAU1 CHERP SF3A2 AKT1 CPSF7 SIN3A

Column: 13073_2019_678_MOESM3_ESM.xlsx-SPAST-Unnamed_0; 13073_2019_678_MOESM2_ESM.xlsx-SPAST-Unnamed_0; 13073_2019_678_MOESM4_ESM.xlsx-SPAST-Unnamed_0
Genes (75): ABL1 PAIP1 PPP2R5E ZMYM2 ATF2 RB1 MYC GNG2 KHDRBS1 MDM2 UBE2D1 GSK3B CSNK2A1 TRIM33 MLLT3 EP300 KDM1A GNA13 TP53 FBXO30 CSNK1A1 CTNNB1 GABPA AFF4 HSPA4 MAPK14 TRAF6 YY1 PTEN SMAD4 OXSR1 UBC CSDE1 SIAH1 CRK PTBP2 MAP3K2 RCOR1 CCNT1 SKIL CREB1 DAB1 RBFOX2 SMURF1 MAPK8 XIAP PAK2 ZNF148 SOCS6 MATR3 TUBA1A YWHAQ HDAC2 ARL5B SP3 CUL4B CUL4A RPS6KB1 UBE3A SRC SMAD2 SIRT1 IFRD1 EIF4B CAND1 ZBTB6 AKT1 PIK3CA FRS2 NCOA2 NCOA3 PPP2R1A SPAST SMURF2 NRAS

Column: 13073_2019_678_MOESM3_ESM.xlsx-SPTAN1-Unnamed_0; 13073_2019_678_MOESM2_ESM.xlsx-SPTAN1-Unnamed_0; 13073_2019_678_MOESM4_ESM.xlsx-SPTAN1-Unnamed_0
Genes (60): AKT1 DYNC1H1 OGT SLC8A3 IRS2 CLASP1 RALGPS1 GNAO1 ARHGAP35 MAPT CACNA1B GSK3B RAI2 ARHGEF7 CTNND2 LRRC7 LARP1 YWHAQ YWHAZ WASF1 GNB1 HDAC4 MEF2C DPYSL2 ABL1 GSK3A EFNA5 NCOR1 CLIP2 PIK3CD SRC EP300 SPTAN1 PIK3R2 GGA3 MARK4 GRB2 UBQLN4 UBC TNPO2 ANK2 MARK1 SMAD2 ACTB PAFAH1B1 PACS1 MAP3K3 YWHAG SOCS7 PPFIA2 HTT PPP2R1A L1CAM GNAI1 CSNK2A1 YWHAB PTPRD USP9X ZMYND11 TSC1

Column: 13073_2019_678_MOESM3_ESM.xlsx-SRCAP-Unnamed_0; 13073_2019_678_MOESM2_ESM.xlsx-SRCAP-Unnamed_0; 13073_2019_678_MOESM4_ESM.xlsx-SRCAP-Unnamed_0
Genes (59): IKZF4 CBFA2T3 SRF ATN1 ELL NCOA6 MNT BRD4 KAT6A RARA KMT2A CBFA2T2 CNOT3 CDK9 TAF4 HDAC4 SRCAP KMT2D ANKRD11 RUNX1 WDR5 SRC PRRC2A RERE DOT1L IKBKB MECP2 MEN1 SP1 SETD1A RELA MLLT1 CARM1 RFX1 MAP3K3 UBAP2L SREBF2 HCFC1 TRRAP MBD1 ABL1 MAML1 EP300 RBM10 SKI KMT2C ARHGAP17 SETD1B BRPF1 HDAC7 AKAP8 CREBBP NCOR1 NCOR2 ZSWIM8 SPEN SIN3A MAX CTBP1

Column: 13073_2019_678_MOESM3_ESM.xlsx-SRSF11-Unnamed_0; 13073_2019_678_MOESM2_ESM.xlsx-SRSF11-Unnamed_0; 13073_2019_678_MOESM4_ESM.xlsx-SRSF11-Unnamed_0
Genes (64): TIA1 SNRPF SNW1 PNN PRP4K HNRNPU RBM39 CDK5RAP2 YWHAG UBQLN4 PPIG DCP1A HNRNPK SF3A2 SMN1 SREK1 SMAD4 THOC2 UBC CIRBP SRSF11 PRPF38A SUPT16H SAFB RSRC2 RBM10 SMNDC1 RNPS1 ZCCHC10 PRPF38B RBM25 SF3B1 UHRF2 SRSF6 TRA2B SNRNP70 SF3B2 DHX9 SNRPD3 SFPQ PRPF3 U2SURP U2AF1 SMURF2 YTHDC1 SART1 DDX17 SRSF1 HNRNPA2B1 RBM17 DHX15 TIAL1 HNRNPD FXR1 RBMX CCAR1 LUC7L2 SRSF4 HNRNPH1 MFAP1 U2AF2 SRPK1 DDX39B SSRP1

Column: 13073_2019_678_MOESM3_ESM.xlsx-STX1B-Unnamed_0; 13073_2019_678_MOESM2_ESM.xlsx-STX1B-Unnamed_0; 13073_2019_678_MOESM4_ESM.xlsx-STX1B-Unnamed_0
Genes (38): VAMP2 MAPK8IP3 KCNA1 PRKACA CPLX2 STX1A SYN2 ATP1A1 KCNA2 GABRG2 SYP PRKCB PRNP SH3GL2 APLP2 SNAP25 SNCA STXBP1 PTK2B KLC2 MAP2K1 APBA2 PITPNM3 APP COA8 DLG4 CNKSR2 GRK2 CLSTN1 DNM1 NOS1AP SYN1 RASGRF1 PRRT2 APBB1 MAPK3 STX1B CACNG2

Column: 13073_2019_678_MOESM3_ESM.xlsx-STXBP1-Unnamed_0; 13073_2019_678_MOESM2_ESM.xlsx-STXBP1-Unnamed_0; 13073_2019_678_MOESM4_ESM.xlsx-STXBP1-Unnamed_0
Genes (40): HTT PRKACA ATP1A1 SNAP25 AP2M1 DLG4 APP COA8 STXBP1 NOS1AP VAMP2 CPLX2 MAPK3 SNCA CAMK2G DNM1 APBB1 MAPK8IP3 MAP2K1 GRK2 CACNG2 CLSTN1 RASGRF1 CNKSR2 KCNB1 STX1A PRNP AMPH AP2A2 SYP PACSIN1 AAK1 SYN2 MAPK8IP1 SYN1 MAPK8IP2 DNAJC5 APLP2 YWHAH SH3GL2

Column: 13073_2019_678_MOESM3_ESM.xlsx-SYNGAP1-Unnamed_0; 13073_2019_678_MOESM2_ESM.xlsx-SYNGAP1-Unnamed_0; 13073_2019_678_MOESM4_ESM.xlsx-SYNGAP1-Unnamed_0
Genes (37): SORBS2 YWHAB CACNB3 ADGRB2 NRXN1 SHANK1 CALM1 NLGN2 ATXN1 CACNA1B NUMBL LARP1 GIT1 PPFIA2 LRFN1 R3HDM1 GSK3A SPTBN1 HTT SYNGAP1 JAKMIP1 SHANK2 ARHGEF7 DMWD BAIAP2 MARK4 DLG3 DLG4 CACNA1C DLGAP1 ERC2 YWHAG DLGAP4 YWHAH GNAO1 DLG2 ADGRL1

Column: 13073_2019_678_MOESM3_ESM.xlsx-TAOK2-Unnamed_0; 13073_2019_678_MOESM2_ESM.xlsx-TAOK2-Unnamed_0; 13073_2019_678_MOESM4_ESM.xlsx-TAOK2-Unnamed_0
Genes (40): CSNK1D PPP6R2 SPTBN1 DLG4 SH3KBP1 MEGF8 TAOK2 HGS GAK AP2A2 DLGAP4 BRSK2 ARF1 CRTC1 NF2 DVL1 EIF4G1 ADGRL1 ADGRB2 ATXN1 AP1M1 SHANK2 GGA3 ARFGAP1 PRRC2A ARHGEF7 AP2M1 SYNGAP1 LDOC1 UBC EPN1 ATN1 GRB2 YWHAG DLG3 BCR NUMBL SYVN1 ULK1 HTT

Column: 13073_2019_678_MOESM3_ESM.xlsx-TBC1D24-Unnamed_0; 13073_2019_678_MOESM2_ESM.xlsx-TBC1D24-Unnamed_0; 13073_2019_678_MOESM4_ESM.xlsx-TBC1D24-Unnamed_0
Genes (48): ZC3H7B ULK1 YWHAB SMURF1 HTT PIK3CD UBC ANKRD11 ATXN1 SOCS7 VPS18 IRS2 SRGAP3 SMARCC2 NUMBL AP2A2 KIAA1549L STK35 NCOR1 CTBP1 BCR SHANK2 ARHGEF7 DLG3 TSC1 PPM1F DLGAP4 GRB2 ADGRL1 YWHAG SRC GGA3 POM121 HDAC4 YWHAZ NF2 GRIN2B SRF TBC1D24 TNPO2 LARP1 ARRB1 SKI AP2B1 SYNGAP1 KIF1B PTPN11 UNKL

Column: 13073_2019_678_MOESM3_ESM.xlsx-TBL1XR1-Unnamed_0; 13073_2019_678_MOESM2_ESM.xlsx-TBL1XR1-Unnamed_0; 13073_2019_678_MOESM4_ESM.xlsx-TBL1XR1-Unnamed_0
Genes (68): ATXN3 ZBTB44 RBBP5 SIN3A RNF111 ABI2 CUL3 ABL1 PIAS1 TRIP12 CTNNB1 XIAP YY1 RB1 PPP6C VCPIP1 VCP CHUK ATF2 CSNK2A1 YWHAG FAF2 CDC73 UBE3A SKIL TAB2 TBL1XR1 KLHL11 CDKN1B NPLOC4 CSNK2A2 RLIM GTF2A1 SMAD7 NUP153 CDC27 PPM1A TRAF6 NCOA3 SMAD2 DCP2 UCHL5 DCP1A BRAF MAPK14 YOD1 NEDD4L LTN1 CUL1 NUFIP2 BMPR2 GSK3B HSPA4 MAP3K7 UBC FAF1 ANAPC1 TOPBP1 AKT1 PTEN MDM2 SMAD4 USP9X UBQLN1 EIF2AK2 USP7 ZBTB21 FBXW11

Column: 13073_2019_678_MOESM3_ESM.xlsx-TBR1-Unnamed_0; 13073_2019_678_MOESM2_ESM.xlsx-TBR1-Unnamed_0; 13073_2019_678_MOESM4_ESM.xlsx-TBR1-Unnamed_0
Genes (53): KIF26A SRC AFDN CTBP1 NR4A2 DAP PIAS4 RAP2A SIAH1 ZFPM2 CRK WASF1 ID2 ZEB2 EPHB1 MYC CDH1 CTNND2 EFNB2 ARL4D TBR1 RFX1 UBC DAB1 PIK3R2 SETDB1 NFIB EFNA5 SIRT1 EIF4EBP1 BCL11A SOCS6 TNIK SATB1 PML HDAC2 SOX4 ABL1 SHB SMAD2 GAREM1 RCAN1 EP300 GRB2 FOXG1 SMAD4 AKT1 NEDD9 UBE2I BCL11B UBQLN4 GNAI1 PELI2

Column: 13073_2019_678_MOESM3_ESM.xlsx-TCF20-Unnamed_0; 13073_2019_678_MOESM2_ESM.xlsx-TCF20-Unnamed_0; 13073_2019_678_MOESM4_ESM.xlsx-TCF20-Unnamed_0
Genes (79): NEDD9 KDM6A MN1 SPEN SMAD2 DDX17 HCFC1 MEN1 CREBBP CTBP1 ESR2 USP22 TCAF1 EHMT1 NCOR1 USP7 ZMYM3 CARM1 TAF1 GMEB1 AFAP1 AKT1 KAT6A ABL1 SIN3A RERE MYC CHD8 IRF2BPL ING5 RBFOX2 RBBP5 JMY UBC SF3B4 ACVR1B CSK UBTF TAF4 KMT2C SETD1B RB1 TRRAP CTNNB1 CBFA2T2 HDAC2 KAT6B YY1 MDM2 RELA DROSHA ZNF8 WIZ SMAD4 WDR5 ARHGAP35 SP1 BRPF1 PRRC2B TTC17 NCOA2 ZMYND8 NCOA3 PPP1R10 USF1 SUFU TCF20 KMT2A CSNK2A1 SRC KANSL1 USP3 EP300 WDR82 GSK3B IKZF4 NCOA6 SIRT1 SMURF1

Column: 13073_2019_678_MOESM3_ESM.xlsx-TNRC6B-Unnamed_0; 13073_2019_678_MOESM2_ESM.xlsx-TNRC6B-Unnamed_0; 13073_2019_678_MOESM4_ESM.xlsx-TNRC6B-Unnamed_0
Genes (71): HNRNPK MDM2 PHF8 SIN3A DNMT1 PRPF3 SMURF2 WDR5 TAF1 ABL1 NFKB1 RBBP7 DAXX SRSF6 PCNA RBM39 INCENP CTNNB1 KMT5A THOC2 HDAC7 TP53 SNRPA EIF2AK2 GSK3B TRAF2 MECP2 SRSF4 SMAD4 SP1 UBE2I HDAC3 DDX17 CBX5 TAF4 MAPK1IP1L RB1 SF3A2 ELAVL1 YY1 CSNK2A1 EP300 OTULIN USP7 CPSF7 SNRPD3 DDX39B ZBED1 TAB1 PIAS1 TCF3 THOC5 TRRAP U2AF2 NCOR1 XIAP DVL2 MAP3K1 LIN54 TNRC6B BANP MBD2 ARNT RBBP4 SREK1 ING1 UBC HDAC9 SUV39H1 TAB2 CENPC

Column: 13073_2019_678_MOESM3_ESM.xlsx-TRIO-Unnamed_0; 13073_2019_678_MOESM2_ESM.xlsx-TRIO-Unnamed_0; 13073_2019_678_MOESM4_ESM.xlsx-TRIO-Unnamed_0
Genes (69): GSK3B TUBB CRMP1 SOCS7 WDR82 FYN CSK BCR RELA CBFA2T2 IRS2 MAPT YWHAG TAB3 OGT CARM1 UBTF APC2 MYC TRAF6 SPEN UBC VHL ARHGEF7 ARHGAP35 MNT CTNNB1 MARK1 NCOA6 AXIN1 YWHAQ ARHGAP33 ABL1 EP300 PACS1 SIRT1 GRB2 MARK4 MAP4K5 SRC PPP1R10 NCOA3 TSC1 PIK3CD SETD1B MAP3K3 ZMYND11 ZRANB1 CSNK2A1 L1CAM STRIP1 YWHAZ DPYSL5 DTX1 NCOR1 FASN HDAC4 MAX SIN3A RALGPS1 ADD2 AMER1 PIK3R2 DPYSL2 TRIO YWHAB IKZF4 DPYSL3 AKT1

Column: 13073_2019_678_MOESM3_ESM.xlsx-TRIP12-Unnamed_0; 13073_2019_678_MOESM2_ESM.xlsx-TRIP12-Unnamed_0; 13073_2019_678_MOESM4_ESM.xlsx-TRIP12-Unnamed_0
Genes (76): NCOA3 ABRAXAS2 USP9X CDC73 MAP3K7 PSEN1 TAB2 CSNK2A2 WDR5 HSPA4 TRAF6 MCL1 RPS6KB1 CDC27 CHUK COPB2 CDKN1B TBL1XR1 FAF1 CUL4A SMAD2 RNF111 TAF1 ATXN3 MDM2 CREB1 GSK3B FBXW11 GSPT1 SKIL CSNK2A1 AP1G1 NUP153 KPNA1 AKT1 PSMD1 CTNNB1 DDB1 ARCN1 SMAD4 UBQLN1 CUL1 MAPK14 ABL1 HUWE1 TRIP12 HDAC2 SIN3A VCPIP1 PIK3CA PIAS1 UBE3A BUB3 RBBP5 RB1 RLIM EP300 USP7 FAF2 XIAP CLINT1 ANAPC1 CAND1 GTF2I UCHL5 NCOR1 YY1 VCP CUL3 COPA RAD23B UBC ATF2 RASA1 RELA DCUN1D1

Column: 13073_2019_678_MOESM3_ESM.xlsx-UBN2-Unnamed_0; 13073_2019_678_MOESM2_ESM.xlsx-UBN2-Unnamed_0; 13073_2019_678_MOESM4_ESM.xlsx-UBN2-Unnamed_0
Genes (58): ATF7 KMT2D KAT6A HDAC4 SKI WDR5 IKBKB ARNT UPF2 NCOA2 ATXN7 NCOA3 KMT2C UBN2 MLLT1 MAML3 JMY SPEN SMG1 MEN1 KMT2A NFKB1 TAF4 OGT MDM4 CTNNB1 CBFA2T2 MECP2 PAXIP1 PPFIA1 GSK3B AFF4 TSC1 DOT1L ELK4 TRRAP NCOR1 UVSSA EP300 REL MDM2 TTI1 FOXO3 SP1 RBPJ SIN3A TAF1 SETD1B SRF PHC3 USP7 RBBP5 KDM6A KANSL1 CREBBP BMI1 MAML1 HCFC1

Column: 13073_2019_678_MOESM3_ESM.xlsx-UPF3B-Unnamed_0; 13073_2019_678_MOESM2_ESM.xlsx-UPF3B-Unnamed_0; 13073_2019_678_MOESM4_ESM.xlsx-UPF3B-Unnamed_0
Genes (59): PRPF3 SAFB RBM8A SNRPE HNRNPD HNRNPR SF3A2 RBM39 UPF3B IK SNRPD3 HNRNPU PPIG SNRPF DHX15 SNRNP70 SMURF2 PNN SRSF1 RNPS1 HNRNPH3 SF3B2 RBM25 SREK1 U2AF1 ZCCHC10 SFPQ CIRBP SRSF11 SMNDC1 FUS RBMX HNRNPH1 LUC7L2 SIRT1 SF3B1 CLK1 DDX17 PABPN1 THOC2 HNRNPK RBM10 NCBP3 HNRNPA2B1 SRSF4 PTMA XPA U2AF2 PRPF6 SNW1 UPF2 YBX1 CCAR1 HDAC2 RBM17 PRPF38A DDX39B MFAP1 SART1
